Paper: PMC8600070
Source: Rummagene, which extracts columns of genes from supplementary tables. Genes are given as human symbols even where the study used another organism, and not in the table's order.

Column: Table_1.xlsx-Sheet2-An_important_paralog
Caption: contain RRM. Up to now, more than 50 RBM proteins have been identified ( **Table S1**)  The member of the RBM protein family  Click here for additional data file
Genes (33): A1CF, CELF2, CIB1, CSTF2T, LOC127814297, NMI, PABPC1, PABPC3, PABPC4, PTBP1, RBM10, RBM12, RBM12B, RBM15, RBM15B, RBM23, RBM24, RBM27, RBM38, RBM39, RBM4, RBM4B, RBM5, RBM7, RBMS1, RBMS3, RBMX, RBMXL1, RBMXL2, RBMY1A1, RBMY1F, RBMY1J, RNPC3
